Paper: PMC1175952 (part 1 of 3)
Source: Rummagene, which extracts columns of genes from supplementary tables. Genes are given as human symbols even where the study used another organism, and not in the table's order.

Column: gb-2005-6-5-r40-S8.txt--BAT2
Caption: identifiers. Additional data file 4 contains the final set of 31,609 protein interactions between 7,74**8**  Additional File 8Benchmark set of physical interactions  Click here for file
Genes (903): CPSF2, DAXX, ADGRL1, SIX2, RUNX3, UBB, EIF2B5, RPL3, ADH1A, AMPH, EPHA7, LIG3, SNAPC2, DHX9, PHKG1, HBB, RPL41, BRAP, ROBO1, BAG1, POLE2, PPFIA1, LRP1, GRIN1, HNRNPR, CDC45, PSMD11, WAS, HNRNPF, GYG1, S100A4, SNAPC1, NOD1, RPS6, DMPK, GMNN, RPS3, POLR1C, RPA3, NXF1, ELOA, POLR1B, PPP2R1A, RPL26L1, PDCD1, POLR1A, VHL, RPL8, PAX5, ELOB, POLR2G, NHERF1, BCKDHB, LCK, GPSM3, EFNB2, IL10RA, RPS2, ITGA9, RPS27, MCM6, PTPRN2, RPL15, EIF3F, PTMA, CDKN1B, ABCD1, RPL30, ARRB2, FSHB, FBH1, CD28, RPLP0, H2AX, F3, ARPC2, ORC4, CCNE1, CHMP4A, DNMT3B, HLA-DRB1, STAT3, MAD1L1, ITGAL, RCC1, CBFB, ITGA4, MTCP1, POLE, SORBS2, E2F4, EGF, ACACA, RPLP1, PCCA, MYC, FYN, EPHB2, RBM8A, EPO, RPS7, E2F1, IFI35, RPS21, POLR2I, CDK4, EXOC2, POLR3B, HSPB8, BCL11B, MAPK8IP1, MCM5, CSTA, PRKCD, CDC5L, TOPORS, CSTF1, TIMP2, CCNA1, PDGFRB, SF3B1, ITGA11, ERCC6, RRM1, SRC, ADH1B, HBG1, MIF, RPL27, AKT1, MED19, POU2F1, GTF2H2, U2AF2, PRKN, TFRC, IRS1, NCOA3, PSMD13, DSCAML1, CHUK, NHERF2, DRD5, EFNB1, HLA-DMB, FZR1, YY1, GRAP2, RPL6, ARHGDIB, TCL1B, EIF3G, HNRNPA0, AKT2, LATS1, RPL35A, NOD2, RPL38, SF3B2, BRCA2, PSMD7, PHB1, RPS26, DDR1, SNAPC5, UBE2I, SRSF2, IL6R, MAD2L1, SFPQ, GNAS, U2AF1, MEN1, RPL31, CDKN2D, SF3B5, TRIP10, TRAF6, EIF4A1, NCF2, PRIM1, CCNA2, CXCR4, CCNC, CHEK1, MLH1, PSMA7, ERCC4, SP100, MSN, SRSF1, RPS11, C1QC, SNU13, YBX1, POLR2F, PSMB8, RPL21, MT-ATP8, POLR2B, CRX, TSC2, DNAJC5, GTF2B, CDKN1A, GYG2, EPB41L3, CR2, ELK4, TBP, RPL27A, STK11, HNRNPK, PSMA1, CLU, TPST1, POLB, EIF6, CGB5, SHB, EGR1, CTNNBIP1, IDH3B, CHEK2, XRCC5, SMC1A, CCNE2, VWF, ITGA6, CDC6, TGFA, E2F2, PCBP2, MNAT1, GTF3A, LTA, AATF, NGF, SNAPC3, GTF2E1, DLG1, CDK2, RPL14, EFNA4, THRB, PSMD12, RPSA, SRSF9, RAD51, HNRNPU, SRSF4, SH3BP5, RPS15A, RPA2, KDM5A, SOS1, SF3B6, ERBB3, SNRPB2, GTF2E2, CHRM4, EIF3K, NELFE, LILRB1, FGFR2, MCM3, CLP1, ATP5PD, DNMT3A, SDHC, SRP14, RPS9, CFLAR, CCNB1, MUTYH, XRCC6, MSH6, GLRX, GNA15, IKBKB, MDM2, SIX6, SNRPD1, PSMD2, EIF4E, APP, EIF2B4, LIG1, ADRA2A, CAV1, MCCC1, CPSF3, EIF4A2, RPL37, IGFBP7, PPIA, SRSF3, SMG1, EIF4H, TIMP1, RPL29, ABCA2, IFNGR1, CALM1, PSMB3, TP53BP1, RFC5, FKBP1A, DLAT, EFNA3, KHDRBS1, B2M, ITGA8, PSME1, VPS28, PCF11, ETFB, PPP2R1B, COP1, ERCC3, RBBP4, PAPOLA, FADD, WHR1, SOCS1, FOXO4, SF3A1, NCOR2, RAF1, EXOSC3, CD4, ATP6V1G2, FOXO3, PITPNM1, LEF1, CDKN2A, POLR2C, DIAPH2, SHC1, ACVR2A, FAU, GRIA1, ARPC1B, STAT4, RARA, ORC6, SNRPE, SRSF5, UBE2L3, MUC1, HCK, IL12A, PRRC2A, RPL35, PPFIA3, CACNA1H, DRD4, SF3A2, SUMO1, POLR3D, GTF2A2, DR1, TAF1, NME1, STK36, RPL32, PDHB, SKP1, RPS3A, CFTR, LSM10, MYL6B, RPL37A, MAPK10, CBX5, POLD4, RPS4X, ARHGDIA, ITGA3, RPS28, PPP5C, REV1, ELL, RPS12, STAT5A, PSMD4, PAWR, SRSF7, SOX18, RPL39, TNFRSF1A, PSMC1, COPB1, PFKM, LAT, SLBP, EPHB3, PRKCA, EPHB1, SRSF11, NFYC, ATP5MF, PSMB2, HRK, POLR3E, EIF2S1, SNCAIP, DNAJC8, RPS14, APOE, POLR3A, PSMA4, SAE1, BCL2L1, CDK2AP1, RANGAP1, SUZ12, CD2BP2, BIRC2, RPLP2, FOXO1, CDK7, PRPF4, RPS17, MTOR, ULBP3, RNF5, EFTUD2, RPS10, PRMT1, RACK1, PSME3, POLD1, KIR2DL1, GTF2H4, POLA1, GTF2H3, KHSRP, GTF2F1, GSTM3, FANCA, MED23, POLD2, RAD23B, HDAC2, RPL18A, RPL5, PSMB9, EIF2S3, AIRE, AANAT, KRT14, IL1R1, SNRPG, NFE2, KIT, GIPC1, DOK1, NAPG, HNRNPA1, BRCA1, S100A7, RPL36, RBX1, RASA1, ATP5MC1, DIABLO, RDX, DDX1, INHBA, CCNH, PRDX1, NRP1, RPL22, MED28, PCBP1, RPS25, HIRA, CSTF2, CALM2, KPNB1, MRE11, RPS8, KRT18, TRAF2, RFC1, PSMC4, VAV1, TPD52L1, TFDP2, XPA, HNRNPA2B1, PSMA2, GNAQ, RPS5, PLXNA2, XRCC1, BIRC5, POLR2L, JAK2, RPL34, RPL23A, BCL10, ITGAV, HBA1, GRB2, PTBP1, GBE1, RPL13A, SNRPD2, ATP5F1E, IGF1R, RPL26, PI3, CALCA, CASK, UXT, RPA1, ATP5PB, NTF4, E2F3, NCBP2, EPHB6, MAP2K1, SIX1, PRLR, SALL1, COMMD1, GTF2F2, RAB11A, POLR2A, PML, EIF3B, PSMD8, RPL10A, BRF1, ZAP70, EIF2B1, RPL10, NOG, PSEN1, CCND1, NCBP1, HNRNPH2, NF2, RPL19, WASF1, GAP43, GADD45GIP1, MCM7, LDHA, NTRK2, RPL7A, CPSF1, SNRPA1, STX1A, DLG4, PSMA3, PMS1, GP1BA, ACADL, HTT, CSF3R, SUPT4H1, TNNI3, MAP2K2, POLD3, RPL18, ITK, CSRP2, RFC3, NAE1, PRKAR2A, HNRNPM, SIN3A, TPD52, TAF4, EPS15, DHX38, CDC7, AGL, ATP5F1D, SNRPD3, PVR, RPL9, PSMC6, RECQL5, CDKN2C, SMAD2, CLIC1, MCM10, PHKG2, POLR2D, SRSF6, RBM5, ERCC1, LMO2, ERBB4, CDC25A, MCM4, DDB1, SKI, PIK3CA, SRP54, MAX, GRIK2, CRKL, SSRP1, ABL1, ARPC4, REST, TES, UBA52, TSHR, ITGA5, FLT1, PARD6G, PBX2, RAC2, ARPC5, PCNA, LCP2, ARRB1, PTPN11, ORC1, SF3B3, RUNX1, EIF2B2, NRG1, OGDH, CTLA4, ZFYVE16, SIAH1, RPL17, TP53, RPL12, SNRPF, CCND3, STAT6, ORC3, BLM, TCL1A, NGFR, PSMC2, PHKA1, CASP9, EIF3A, EGFR, IGF2, ANG, POLR3F, ESR1, RPS29, RPS27A, MAPK3, PSMA5, ERCC2, RPL23, NELFB, EIF4B, RFC2, AP2S1, RB1, SERPINA1, TSC1, CDT1, CCND2, APPL1, SKP2, SNRNP200, PSMD9, TDP2, PSMF1, HDAC1, TLE5, PRPF6, HLA-DRB5, ATP5ME, BCL2, HADHA, SDHA, PNLIP, ATM, ITGB1, TRAF3, TGFBR1, DNMT3L, PARP1, POLR2E, RPS13, INS, RPS19, HGS, PDHA1, RPS4Y1, ORC5, MAPK7, CDK5R1, RPL39L, GHR, ABHD16A, ERCC5, CBLB, MAPK8, RPL24, DRD3, RGS6, PIN1, SEMA6A, BRAF, PSMB5, PDCL, ADRB1, RPL28, BHLHE40, E2F5, ATP5MG, PSMB6, ERCC8, EIF3J, HIF1A, RRM2, GSK3B, MAPKAPK2, FOS, POLA2, CCNT1, SERPIND1, THBD, FNTB, PNN, RPS15, MEGF10, RGS19, PDE4D, RPL3L, PDE6D, SHC2, RANBP1, STAT1, TNFRSF10B, IGF1, RPS16, PEX19, CD58, TCEA1, RANBP9, DRD2, YWHAZ, ABCD3, RPS23, FGG, FOXH1, PHKA2, RPL11, WRN, IDH3A, STAT5B, PPARD, DLD, RPL7, COPG1, CAPNS1, APEX1, LMNB1, PSMB1, SH2D1A, PSMB4, PSTPIP1, DNA2, TP53BP2, MAPK9, CREBBP, SIX3, PSMA6, PIDD1, OPTN, POLR1D, NFKBIA, CDK9, EIF2S2, JMJD6, RPL13, MPG, RAB3IP, RPL4, PSMC3, SIRT1, NTRK1, NTF3, IL4R, TGFB2, EZH2, SNRNP70, LSM2, RAD52, NRXN1, CBL, XIAP, BNIP2, ORC2, ATP5F1B, PSMD3, EIF3E, PRIM2, CHMP4B, RBP4, POLR2H, LIG4, SF3A3, ERC1, ALOX5, SDHB, EFNA5, FUS, POLR2K, NELFA, FGFR1, ITGA2, NCOA1, TRA, APBA1, FAS, CCNT2, DAG1, RBMX, DBT, HNRNPH1, HNRNPD, PSMD1, PIAS1, PRKDC, RPS20, PSMD5, POLR2J, ETS1, TP73, HNRNPL, TOP1, RHOA, COPA, SF3B4, H3C10, AURKB, PHKB, NR1H4, TF, TXN, PIK3R1, CCNB2, CALM3, CNTNAP4, ATP5F1C, MCM2, RANBP2, PSMD10, TGFB1, SLAMF1, CDK6, EIF3C, BCR, DDB2, ATP5F1A, XPC, AP2M1, MT-ATP6, PSMB7, SNRPB, PSMB10, SMAD1, EIF3D, MSH2, SNRPA, RELA, CELSR3, LMNA, RPS24, LRP4, MAGEA4, KIR2DL2, EIF3I, DXO, TFPI, PSME2, ELOC, MICA, NDUFS1, DMC1, GTF2A1, EIF3H, RPS18, CD8A, ARHGAP1, LMO4, PPARG, SIX4, SOS2, ATR, AGPS, ITGB5, INSR, GTF2H1, HNRNPC

Column: gb-2005-6-5-r40-S8.txt--SSR3
Caption: identifiers. Additional data file 4 contains the final set of 31,609 protein interactions between 7,74**8**  Additional File 8Benchmark set of physical interactions  Click here for file
Genes (1077): INS, CDC23, TFDP1, TNPO1, ERCC6, CCNT2, ZHX1, KAT2B, CD244, FYB1, MED19, MLH1, P2RY1, PIK3R3, RPS4Y1, HNRNPK, ERCC3, SDCBP, VEGFA, SF3A2, PPIA, CXCL8, HDAC7, YWHAQ, CSF2RB, FLNA, DRAP1, POLA2, CTBP1, MBD4, BIRC5, NFKB1, PSMA1, SRP9, GTF2B, POLR2C, MED22, CDC25B, SNRPB, LYN, NCOR2, APP, FCGRT, SORBS1, YWHAB, TGFBR2, SOCS2, SMYD3, DCD, TXN, RPL39, CHEK1, SRRM2, CDK3, RAD51, RALA, RTN4R, TUBA1A, CDC25A, LAT, ORC2, RPL3L, CDK4, CDC42EP2, BRF1, NELFB, CHUK, VAV1, SRSF9, CGA, GADD45A, PEX6, PTPN11, RIPK2, POLI, RPS17, NCK1, FANCD2, MED6, RXRA, SF3B1, COPE, CD1A, ELL, PIK3R2, EIF2B2, CCT3, EFTUD2, SOCS4, SNTB2, E2F2, HNRNPD, E2F3, SRSF2, FNTA, CDKN3, IFNG, HBA1, POLR1B, RFC3, TRA2A, HNRNPR, S100A1, CPSF3, PSMD4, RPL24, RAC2, KDR, PLCG2, CEBPE, XRCC1, TOP3B, HNRNPU, CDC20, RPL34, SWAP70, HLA-C, CANX, POLR1C, RPL17, PDHA1, ZHX3, RPS5, EIF4ENIF1, ABCD3, WEE1, CXCL10, RBBP4, PSME2, HIF1A, DLG3, CPSF2, RPL27A, F2, HLA-DQA2, HADHB, NELFE, CELA1, IRS2, DDX39A, OGDH, HGS, RPL29, EIF3C, IGFBP6, TAF1, SRP19, ABI2, PHKB, TMLHE, BICRAL, RDX, BCL6, FGFR3, UNG, ARAF, PDCD6IP, ICAM1, ELAVL1, AP2A2, JUN, AGFG2, HMGB1, NFKBIA, POLR2L, IMMT, GYG2, RPS16, AHCTF1, MAL2, C1QA, LSM10, SUMO1, TGM2, ING5, POLR2F, PHKG1, GTF2H4, SERPINB2, ARPC5, TTC1, CDKN1A, SPTAN1, TCOF1, CSNK2A1, TNNC1, CPSF1, HSPA1L, RELA, CTCF, MAPK3, MAP4K1, PML, SNRPF, CDK6, EPHB1, EIF5, GSK3B, NRL, NSF, RPL23A, UBR5, NGF, PIAS1, MCM5, RACK1, PPP2CA, ITGB4, ATM, EEF1A2, SRC, BCKDHB, STAT3, GTF2H1, NPM1, MAPT, PSMB2, HNRNPL, FUS, CD74, PSMB3, GH1, DMAP1, CASP8, EIF2S1, PNKP, SMAD4, LDHB, RPS27, TDG, ANAPC1, FYN, EIF4A1, MAGI3, ADH1C, SLC29A1, DBT, PLK1, LSM1, CDK5R1, EPHA4, PRKAR2A, RPL10A, HDAC6, PSMA4, EXOSC5, MAD2L1, PRAME, YWHAH, UBA2, BRCA1, PEX19, CDC42EP3, UTP18, RBM39, HLA-DQB1, HSPA5, DNMT1, PA2G4, CCR10, EIF2S3, TCP1, ORC4, FCER2, MCM6, SNRPA, SNRPE, BDNF, PIK3CG, MYO10, MED27, BRIP1, POLD2, CD80, CDKN2A, HLA-DRB1, RPL26, PSMA3, SNRPG, SMC1A, MCCC2, FOS, MSN, GTF2H3, DDX3X, RPS15, HDAC2, TLE3, PSMB10, MALT1, SELPLG, PRP4K, PSMD13, PRKN, SLBP, B2M, RPL12, ARPC2, RPS8, EIF4H, RPA4, MCM7, MLH3, METTL3, MYO5A, P4HA2, GYS2, CALR, DNAJC1, EIF4E, PDHB, BAK1, IGFBP3, KCNMA1, SUPT4H1, PACSIN1, RPS24, APEX2, SUZ12, RPA2, EIF3A, MAPK9, GRB10, HLA-DRA, PSMD9, NELFCD, ELANE, ITGB2, CASP4, EHMT2, NFYB, RPLP2, TARBP2, NUMB, DSP, CTSH, RPS12, UBE2V2, MCM10, CTSG, GTF2A1, AKT3, RPL18, PRIM2, SH3GL3, POLB, UBE2K, DNM2, POLR2D, CHD3, SDHD, ORC1, ATP5MG, SRSF6, RARA, ADRB2, CD40LG, FANCA, RPL41, URB2, POLR3A, POLR2J, RPS14, F7, CTNNB1, AGFG1, IL6, KPNA2, SESN1, HCFC1, KIT, NCOA2, TGFBRAP1, SORT1, MMP3, CDK2AP2, SNRPA1, ANAPC2, PCBP2, RPL22, CCT4, BCKDHA, ARRB1, GTF2A2, RPS15A, EIF2B5, CD1B, EIF3E, SMAD2, APPL1, PURA, RPS4X, VIM, COPS6, MT-ATP6, MSH3, CUL4A, NTRK1, ARL2, BLOC1S1, UBD, SF3A1, ATP6V1E1, DNAJA3, GTF2H2, DDX31, FABP5, MAP3K11, CRK, PSME3, FGFR1, TP73, APOBEC3G, GRIN2A, RASA1, SYK, SNRPB2, RRM1, GIT1, AURKA, SIRT1, MMP14, SF3B2, HSPD1, ANAPC10, MNAT1, GPS2, ETS1, RPS19, ITGB6, CDS1, ABCD2, POLR2A, TNFSF10, LSM7, TSG101, NR3C1, RPL35, IL1RN, SOCS1, LTBR, SKIL, HADHA, CXCL1, RPS13, PSMD12, ARPC4, JUNB, PSMB1, MAP2K2, SOS1, RPL35A, AKT1, IPO4, SNAPC2, HSPB1, RPL13, MYC, RPL15, CASP9, ITGB7, POLR2K, CASP6, PSMA6, FNBP4, ADAM17, HNRNPA0, SNU13, LMNB1, RPS3, RPL27, CSF3, NXT1, PRPF40B, RPL7A, EIF4B, FCER1A, PHKA1, ACVR2B, RHOA, CCL5, SIN3A, ITGAV, POT1, HNRNPC, IRS1, C1QBP, SF3B3, ARFIP2, MAF, MCF2L, TDP2, MED21, SAP18, CSF1R, EIF2B3, DLGAP2, PNN, RPS11, GNPAT, ORC3, SSRP1, CDK8, UBE2I, PSMC6, POLR3F, ATP5MF, EIF3I, CDK2, PSMC3, JUP, MAP2K5, CCNH, SH3BP4, PSMC1, POLR3E, PAPOLA, SF3A3, HLA-DMA, HFE, E2F1, CCNB1, MUTYH, HBA2, INCENP, AURKB, MSH6, BDP1, IDH3B, CUL1, LGALS2, MAPK8, LSM2, SF3B6, DLST, VDR, CASP3, CCND1, GTF2F2, CDK9, HNRNPH2, BCL2, PSMD11, CDC7, EPHA7, BTRC, ZNF281, RPLP1, RECQL5, ENAH, PSMD8, HSP90AA1, RNGTT, ELOA, FLT3, DDB1, EZH1, UBTF, IGFBP1, POLR2H, RPL8, UBC, ERCC2, POLD4, PRKCZ, NGFR, FHOD1, BAX, PSMA2, PSMD1, BTK, EPS8, RPS6, RPS6KC1, IGFBP5, FGA, SNAPC1, RPL11, EPHA2, DR1, NELFA, NONO, VBP1, RPL3, RPS25, RPS20, MACF1, GSTM2, PSMF1, CALCR, PSMB7, ERCC4, MSH4, BAD, IL10, RPS2, NUMBL, CAPN2, CENPA, CD19, NHERF1, PRPF6, EIF3J, RPS28, HNRNPA1, RPL32, HSPA8, DDB2, ZBTB16, BCR, ANAPC5, RPL13A, SNRNP70, MED7, MAX, NUP62, CCNE2, XPC, PRPF40A, ELOB, PCBP1, UPF1, EIF2B4, DNMT3B, SRSF5, DICER1, POLK, PSMA5, RRM2, IKBKG, GRID2, PTTG1, EGFR, RPL36, FBL, TPD52L1, NEDD9, RBMX, HNRNPH1, SPAG7, ARNT, CACNA1B, TFAP2A, DLAT, MEF2C, HLA-G, E2F5, BIK, U2AF2, RBM4, ORC6, ZDHHC7, DHX9, BLM, TFAP2C, MED31, TIAM1, ACTG1, PLRG1, SF3B4, MCM4, SRSF1, RPL30, RPL38, IL12B, KHDRBS1, MAPK1, MCRS1, SH2D1A, ATP5F1D, PLD2, CDKN1B, CASK, ATR, NEFL, CDK7, RFC2, POLR3H, YAP1, DNAJC8, IL1B, CCNA1, TYK2, ATP5PF, XIAP, PSMB8, CCNB2, LY9, RPS27A, DLGAP1, EPOR, ATP5F1E, PIK3R1, RPL26L1, LMNA, PSMB9, SP1, MMP2, DNAJA1, RPL5, ESR1, PDCD1LG2, CD86, CDK5RAP2, GYS1, HNRNPF, NF2, ZDHHC17, PHKA2, PSMD2, CBL, RNH1, TOP3A, LIG1, CNTF, DIABLO, ETFA, YBX1, PSMB5, NME2, RNF5, TP53BP1, PSME1, RPL9, RPS29, PIAS2, DCTN3, KLRK1, RPLP0, SMN1, EIF3D, LARGE1, EXO1, TBP, C3, FKBP1A, NFYC, ATF1, RPS23, ELMO1, GYG1, ITGB8, PRKDC, HDAC1, IGFBP4, SDHA, GTF2E1, RFC4, TOM1, RPS18, BMP7, BRCA2, PSMB6, MDM4, PRMT2, HNRNPM, UBAP2L, RPS3A, CSTF1, FEN1, TEK, EIF3F, LIMK1, CXCL12, NTHL1, RAF1, DHX38, ARCN1, RPL19, SNRPD3, FBXW7, PPARG, EIF3G, MYBBP1A, GRAP2, PHKG2, BCL2L1, AFDN, DLG4, NUCLEOLIN, ATP5PD, POLE, PRIM1, FGF10, SH3RF1, BAIAP2, CTNND2, RPL39L, TSC2, GMNN, RUNX1, IMPDH2, RPS9, POLR3B, ZNHIT1, CBLB, MED23, RPS26, HNRNPA2B1, YWHAZ, ACACB, CCND2, DENND4A, CCNA2, RPL37, E2F4, RPL10, PSMD10, CSTF2, POLR2B, GTF3A, MDM2, SNRPD2, ADH1B, CBX5, IGFBP2, RAD50, TXNRD1, RAD23B, KAT2A, REV3L, NMI, SIX3, PRSS1, PRKAA2, VTN, TP53BP2, IL7R, CSNK2A2, TP53, EIF4A2, SHC1, SRSF3, EIF2S2, XPA, RPL4, UBA3, ZNF143, MRE11, AKT2, MCM2, CRKL, PLCL2, MED8, PPP1R12A, GRAP, HSPA9, MAGOH, ATP5F1B, PSMC4, RANGAP1, APEX1, GTF2F1, RUNX3, CLPS, NXF1, SRSF11, IL4, CTRB1, CDC40, CDC6, UBE2E1, CUBN, RAD54B, ORC5, ERBB3, NUMA1, PYGL, EIF2B1, RPL7, RAD52, FAU, DNMT3A, TMPO, MT-ATP8, USP7, PIK3CA, APAF1, RPL31, HTT, SESN2, SF3B5, CCL19, PSMC2, DAXX, RPL23, RBBP6, PSMD3, ATP5ME, ARHGAP5, NCF1, PRSS3, CD2, EEF1A1, LMO4, EIF4EBP1, ATP5PB, CREBBP, POLR2G, EXOSC9, WAS, TLE1, ERCC5, ELOC, PSMD7, CDC45, CCNT1, RPL21, SRF, CD84, MED28, FGF1, GTF2E2, PEA15, ATP5F1A, LTA, RUVBL2, DLG2, PCF11, PDE4D, POLH, UBA52, RFC5, PCNA, PPP3CA, ACIN1, TCEA1, TTR, SPTBN2, TRIP10, MED13, CCNE1, FANCG, ATP5F1C, DOCK1, TLE5, RPSA, PGF, HBZ, PUM2, MED15, PTBP1, SKP1, GADD45G, RALGDS, POLA1, SNAPC3, CDC5L, NOP56, RPA3, MCM3, PYGM, CDK5, PSMA7, ITGB1, LCP2, BCL2L12, RBBP8, CASP1, SNRNP200, SKI, CCL21, SNAPC5, SFPQ, GRB2, LUC7L3, CDH1, SHANK1, NTF4, PFKL, MSH2, FOXO3, ADRB1, TGFBR1, CEMIP, TRADD, RUVBL1, MAST2, PSMB4, RPL14, PRPF4, SRSF7, NCOR1, IFITM1, ITK, BAG2, OGG1, CASP7, ZMYM2, RPS21, ELL2, SNRPD1, CRADD, XRCC5, AFF4, PMS2, CD2BP2, GADD45B, DDX50, IDH3G, RFC1, EIF3B, EIF3H, CCNC, ACTR3, KRT7, POLE2, RB1, PDGFRB, ACTL7A, FBXO21, TRRAP, SMARCA4, MAPK10, PDX1, GIPC1, ESR2, RHEB, TNFSF12, RPL28, CHEK2, MED24, NOLC1, U2AF1, PAX5, RPA1, ZNF408, ARRB2, ABL1, BCL2L11, GRK2, RPS7, RPL37A, POLR2E, PCCB, MED30, RPL6, VASP, RBM5, POLD1, ACP1, GTF3C2, CDC25C, POLR1D, POLR2I, SERPINA1, FLOT2, XRCC6, H2AX, UBB, MED4, INSR, TMEM147, SDHB, NCBP1, SP3, NFYA, EIF3K, SKP2, SRSF4, HBB, NCOA1, ABL2, EZR, MED12, TERF2, CLP1, CXCL13, JUND, PSMD5, TINF2, CFTR, RPL18A, ARHGAP1, POLD3, DNAJC14, TARDBP
